Paper: PMC3467748
Gene lists read by software from the paper's tables and supplementary files (Rummagene). Names were converted to human gene symbols, whatever the organism studied; row order is not kept.

Column: supp_bts504_Bioinformatics_SupplementaryFile_Submission.docx-2-Disease_gene
Caption: Supplementary Data
Genes (101): ACAN, ACVR1, ACVRL1, ADRB1, ADRB2, ADRB3, AGTR1, AKT1, AKT2, AMHR2, AURKA, AVPR2, BMPR1A, BMPR1B, BMPR2, BRAF, CASK, CD8A, CD96, CHEK2, CTLA4, CXCR4, DMPK, DRD2, DRD3, DRD4, DRD5, EDNRA, EDNRB, EGR2, EIF2AK3, EWSR1, FSHR, FUS, GFI1, GHSR, GLI3, GNRHR, GUCY2D, HAVCR1, HSPG2, HTR2A, IGF2BP2, IRAK4, KDR, KISS1R, KLF6, LHCGR, LPAR6, LRRK2, MAP3K8, MAPK10, MASTL, MC1R, MC2R, MC3R, MC4R, MPZ, MYLK2, MYO3A, NPHS1, NPR2, NPSR1, OPN1LW, OPN1SW, PABPN1, PDCD1, PLAG1, PLAGL1, PPARGC1B, PRKCG, PRKCH, PROKR2, PTGDR, PTGER2, RBM10, RHO, RPS6KA3, SALL1, SALL4, SART3, SNAI2, SSTR5, STK11, TACR3, TAF15, TARDBP, TGFBR1, TGFBR2, TREM2, TTBK2, TTN, VCAN, WNK1, WNK4, WT1, ZEB2, ZFHX3, ZFP57, ZFPM2, ZIC3
